Paper: PMC13772138
Source: Rummagene, which extracts columns of genes from supplementary tables. Genes are given as human symbols even where the study used another organism, and not in the table's order.

Column: v1.xml-Table_I-Isoform
Genes (7): SIRT1 SIRT2 SIRT3 SIRT4 SIRT5 SIRT6 SIRT7
